Paper: PMC10175037
Source: Rummagene, which extracts columns of genes from supplementary tables. Genes are given as human symbols even where the study used another organism, and not in the table's order.

Column: TCA-14-1223-s001.docx-0-Gene_name
Caption: 2 × SYBR Green PCR Master Mix (TransGen Biotech) was used for qRT‐PCR. Table **S1**  Data S1: Supporting Information  Click here for additional data file
Genes (6): IFI27, CDK2, GAPDH, CDK6, CDK4, ZNF687

Column: TCA-14-1223-s001.docx-2-Gene_Symbol
Caption: 2 × SYBR Green PCR Master Mix (TransGen Biotech) was used for qRT‐PCR. Table **S1**  Data S1: Supporting Information  Click here for additional data file
Genes (92): EHMT2, ZNF574, SOX12, EFNA4, THEM4, MRPL9, GPHRB, ZNF786, FLAD1, KDM5B, PIGM, SF3B4, TDRKH, ZBTB9, RUSC1, KLHL12, KDF1, PARS2, NHSL3, ENTREP3, OTUD7B, DUSP12, FAM241B, SETDB1, RABIF, PODXL2, CCT3, DOLPP1, NCSTN, MTX1, MEX3A, PI4KB, SLC25A44, SPTBN2, COPA, HDGF, VPS72, RPRD2, CHTOP, ENSA, ADAR, ZBTB42, PRCC, PFDN2, ARHGEF19, SLC39A1, SNAP47, BCL9, APH1A, CERS2, CBX4, PARP1, IQGAP3, PYGO2, RETREG2, SMYD5, UBE2O, SNX27, ILF2, UBAP2L, PIP5K1A, ZNF48, PRR36, C1orf56, TUFT1, SCNM1, ARHGEF16, ANP32E, MRPS21, PSMD4, UBE2Q1, C2CD4D, DAP3, PMF1, ISG20L2, TARS2, CHD1L, RBBP8NL, POLR3C, ZNF212, PEX11B, GPHRA, GBA1, PRUNE1, VPS45, PSMB4, BOLA1, RBM8A, LAMTOR2, RORC, RAB25, ZBTB7B
